Paper: PMC10115876
Gene lists read by software from the paper's tables and supplementary files (Rummagene). Names were converted to human gene symbols, whatever the organism studied; row order is not kept.

Column: 41467_2023_37604_MOESM4_ESM.xlsx-Table_1_Potential_off-targets-Nearest_Ensembl
Caption: theoretical off-target sites genome-wide, of which 1399 had an adenine in the target window (**Supplementary Data 1**)  Supplementary Data 1
Genes (1406): A4GALT, A4GNT, ABAT, ABCA3, ABCA7, ABCB5, ABCB9, ABHD12B, ABL1, ABO, ABTB1, ACAD10, ACCSL, ACOX3, ACSF2, ACSF3, ACTB, ACTN1, ACTN2, ACTN4, ACTR3B, ACTR3C, ACTRT2, ACTRT3, ADA, ADAM11, ADAM22, ADAM28, ADAM29, ADAM8, ADAMTS15, ADAMTS3, ADAMTSL2, ADAR, ADARB2, ADCK1, ADCY5, ADCY8, ADCYAP1R1, ADGRA2, ADGRB1, ADGRG5, ADGRL1, ADRB2, AFF2, AGBL5, AGO3, AGPAT4, AGRN, AGTPBP1, AHCYL2, AHNAK2, AJUBA, AKAP11, AKT1, AKTIP, ALG10, ALK, ALKBH5, ALPI, ALS2CL, ALX4, AMFR, AMOT, AMOTL2, AMZ1, ANAPC15, ANHX, ANK1, ANK3, ANKMY1, ANKRD13D, ANKRD29, ANKRD9, ANO1, ANO3, ANO6, ANO7, ANO9, ANOS1, ANTXR1, ANXA11, AOC1, AP1M1, AP3D1, APBB3, APEH, APLP2, APRT, AQP1, AQP3, ARF5, ARHGAP23, ARHGEF10L, ARHGEF17, ARHGEF6, ARID3B, ARL2, ARMC2, ARRB1, ARRDC4, ARSB, ARVCF, ASAP1, ASAP2, ASB10, ASB2, ASB7, ASCL2, ASIC2, ASMTL, ASNSD1, ASPG, ATAD2B, ATG101, ATG13, ATOSB, ATP11A, ATP2B3, ATP5MC3, ATP5MF, ATXN3, AUTS2, B3GNT2, BAG5, BANF1, BARHL1, BBS1, BCHE, BCL11B, BCL2L2, BDKRB2, BEGAIN, BEST2, BHLHE23, BMAL2, BMPER, BNC1, BPHL, BRCC3, BRD1, BRF1, BRF2, BRINP1, BRSK2, BTLA, BTN2A1, BUD13, C11orf24, C13orf42, C14orf180, C1QA, C1QTNF1, C1QTNF12, C1orf198, C3, C3orf18, C5orf46, C5orf47, C8orf33, CA5A, CABP4, CACNA1D, CACNA1H, CACNA2D2, CACNG4, CACTIN, CAD, CALML5, CALN1, CAMK2B, CAMKK1, CAMTA1, CANT1, CAPN13, CARMIL2, CARNS1, CASKIN1, CASP14, CASZ1, CBFA2T3, CBLL2, CCDC12, CCDC149, CCDC154, CCDC166, CCDC177, CCDC60, CCDC71, CCDC74A, CCDC90B, CCL17, CCN4, CCN5, CCNK, CCNQ, CCT6B, CD164L2, CD180, CD5, CD86, CD9, CDC16, CDC34, CDC42BPG, CDC50B, CDC7, CDCP1, CDH15, CDH16, CDH23, CDH5, CDH8, CDIPT, CDK3, CDKN1A, CDKN3, CDRT15L2, CEBPE, CEBPG, CELF5, CEMP1, CENPF, CENPX, CEP57, CERS1, CERS4, CES1, CETN3, CFAP263, CFAP410, CGNL1, CGREF1, CHCHD6, CHD4, CHD6, CHGA, CHKA, CHLSN, CHMP6, CHRDL1, CHRM4, CHRNA4, CHRNB3, CHST1, CHST15, CHSY1, CHSY3, CIB1, CIB2, CIBAR1, CIMIP1, CLCN2, CLDN18, CLDN34, CLEC16A, CLEC17A, CLNK, CLPTM1L, CMIP, CMTM3, CNEP1R1, CNKSR2, CNOT12, CNOT2, CNOT3, CNTN1, CNTN5, CNTNAP2, COL11A2, COL16A1, COL21A1, COL22A1, COL23A1, COL26A1, COL27A1, COMMD4, COMMD5, COMMD9, COX6A1, CPA2, CPM, CPNE6, CPNE9, CPZ, CRACDL, CRB2, CRHR2, CRMP1, CROCC2, CRTC1, CS, CSF3R, CSGALNACT1, CSMD3, CSNK2A3, CSPG4, CTDP1, CTSC, CTSZ, CTU1, CUL1, CXCL12, CXCR3, CXXC5, CYB561D2, CYB5R3, CYBRD1, CYFIP1, CYLC1, CYP11B2, CYP19A1, CYP26B1, CYP27B1, CYSLTR1, D2HGDH, DAAM1, DAB2IP, DACT1, DAPK2, DBNDD1, DCAF4L2, DCDC1, DCHS2, DCLK2, DCSTAMP, DDO, DDX19A, DDX20, DDX3X, DDX42, DDX54, DEAF1, DECR2, DEFB1, DENND4B, DES, DGAT2L6, DGCR8, DGKA, DHCR7, DHRS2, DHX37, DIP2B, DKK3, DLEU7, DLK1, DLST, DMRTC2, DNAAF11, DNAH17, DNASE1L1, DNASE1L2, DND1, DNMT3A, DOCK2, DOCK3, DOK5, DPEP1, DPF3, DRC2, DRG2, DSCAML1, DSN1, DTX2, DUSP10, DUSP23, DUSP8, DVL1, DYNC1H1, E2F6, E2F8, EDARADD, EFNA3, EHF, EHMT2, EIF1, EIF3C, EIPR1, ELAC2, ELANE, ELAVL3, ELN, EMC1, EMILIN2, EML1, ENG, ENGASE, ENPP6, ENTPD2, EPAS1, EPHA8, EPHB1, EPHB6, EPM2A, EPS15L1, EPS8L3, ERCC1, ERH, ERICH1, ESM1, ESRRB, ESRRG, ETHE1, ETNPPL, ETV1, ETV3L, EVA1B, EVI2A, EVI5L, EXOC7, EYA1, EZH2, F2, FAAP100, FADS6, FAM135B, FAM161A, FAM167A, FAM168A, FAM170B, FAM174C, FAM180A, FAM20C, FAM219B, FAM32A, FAM43B, FAM47C, FAM9A, FAM9B, FANCD2OS, FARP1, FARSB, FASN, FAT3, FAXC, FBLN7, FBXL22, FBXO31, FBXO40, FCHO1, FEZ2, FEZF1, FFAR4, FGF12, FGF18, FGF4, FGF6, FGFRL1, FIGNL2, FKBP10, FKBP6, FKBP8, FLNA, FLNC, FLT3LG, FLT4, FMN2, FMO3, FREY1, FRMD3, FRMD4A, FRMPD4, FSCB, FSHR, FUT5, FXN, GAB4, GABRA2, GAD2, GAK, GAL3ST2, GALNT18, GALNT9, GAS2L3, GCNT2, GCOM1, GCSH, GDF11, GDPD5, GEMIN2, GFM1, GFRA2, GIMAP4, GLI2, GLRX3, GNA12, GNAI1, GNAI2, GNAZ, GOLGA3, GOLGA6L9, GOLGA8B, GOSR2, GP1BA, GPAA1, GPC5, GPER1, GPIHBP1, GPN2, GPR132, GPR143, GPR146, GPR160, GPR37, GPRC5B, GRAMD4, GRB7, GRIK4, GRIN1, GRIN2C, GRIP2, GRPEL2, GSE1, GSTA3, GTF2E2, GTF2IRD1, GTF3C6, GUCY2D, GYG2, H4C13, H6PD, HAPLN1, HAPLN4, HAUS7, HBB, HBD, HBE1, HDAC11, HDAC7, HEXA, HGFAC, HHIPL2, HLA-DPA1, HLCS, HMBOX1, HMX1, HNF1A, HNF1B, HOMER2, HOXA11, HOXB8, HOXC6, HOXC8, HS1BP3, HS6ST1, HSD11B2, HSP90AA1, HSPB1, HSPB3, HTATIP2, HTR6, HUWE1, ICMT, ID4, IDH2, IDS, IFIT1B, IFNG, IFRD2, IGDCC3, IGFALS, IGFBP1, IGFN1, IGSF21, IGSF22, IGSF3, IL10RA, IL16, IL17C, IL17D, IL17RE, IL2RB, IMMP2L, INCENP, INSC, INSYN1, INTS4, IPO4, IQSEC1, IQSEC2, IQSEC3, IRX6, ISLR, ITGA9, ITGB4, ITPK1, ITPR1, JAG2, JDP2, JUP, KANK1, KCNA1, KCNB1, KCND2, KCNE4, KCNF1, KCNH2, KCNJ12, KCNJ18, KCNJ8, KCNK9, KCNQ2, KCNT1, KCTD10, KCTD11, KCTD4, KCTD5, KDM4A, KDM4B, KDM6B, KIAA0319L, KICS2, KIF1A, KIF26A, KIF5C, KIF7, KIFBP, KITLG, KLC1, KLF12, KLF15, KLF18, KLF2, KLF9, KLHDC4, KLHL29, KLHL32, KNDC1, KNSTRN, KRABD3, KRABD5, KRIT1, KRT25, KRT35, KRT4, KSR1, KY, KYAT1, LAMTOR3, LANCL3, LATS2, LCP1, LCTL, LDHD, LDLRAD1, LDLRAD3, LDLRAD4, LETM2, LGALS4, LGALS9, LHFPL6, LIMCH1, LIMK1, LINGO1, LMO3, LMOD3, LRATD2, LRCOL1, LRIG3, LRP5, LRRC15, LRRC3B, LRRC49, LRRC74A, LRRK1, LTB4R2, LY6D, LY6L, LYL1, LYRM1, LZTS1, MAB21L3, MAB21L4, MAD1L1, MAF, MAGEA4, MAGEC1, MAGEC2, MAGED4, MAGEE2, MAN2B2, MAN2C1, MANF, MAP1LC3B, MAP2K5, MAP3K11, MAP3K7, MAPK8IP1, MARK2, MARVELD3, MAZ, MC1R, MCFD2, MCRS1, MDFIC, MDH1, MEAK7, MED15, MED16, MESP1, MET, METTL3, MFAP2, MFSD2A, MGAT4B, MGAT5B, MGLL, MGMT, MICAL2, MICALL2, MINDY3, MIOX, MKNK2, MLC1, MMP13, MMP17, MNT, MOB2, MOCS1, MOGAT3, MON1B, MPC1, MPPE1, MROH2B, MROH5, MRPL15, MSH2, MSL2, MSN, MSR1, MSRA, MSRB1, MSRB2, MSRB3, MTFP1, MTM1, MTSS2, MTX2, MTX3, MUC15, MUCL3, MVD, MYBBP1A, MYBPC1, MYEOV, MYH10, MYH6, MYL10, MYLK2, MYLK3, MYO18A, MYO18B, MYO1B, MYO3B, MYO5A, MYO7A, MYOG, MYOZ3, MYRF, MYT1, N4BP1, NACAD, NALF2, NAMPT, NANOS1, NAPRT, NAV2, NBEA, NBEAL2, NCAPG2, NCF1, NCKAP5L, NCOR1, NCOR2, NDRG4, NECTIN1, NEK6, NELL2, NEU4, NEURL4, NFASC, NHERF2, NHLH1, NIPA1, NKAIN3, NKX1-1, NKX2-2, NKX6-2, NLGN3, NLGN4X, NLGN4Y, NLRC5, NLRX1, NMNAT3, NMUR2, NNMT, NOG, NOL11, NOS1, NPFFR1, NPIPA5, NPIPA7, NPLOC4, NPSR1, NPTX1, NPVF, NR2C1, NRIP2, NRXN2, NSD2, NSMCE3, NSMF, NT5C3B, NTF3, NTNG2, NUAK1, NUBPL, NUDT16, NUP210, NXPE3, OBI1, OCA2, OGFOD2, OLFM3, OMP, OPCML, OPN1LW, OR10J5, OR1F1, OR4D1, OR4E1, OR5H15, OR9I1, OSBPL3, OSR1, OSTF1, OTUB1, OTUD6A, OTUD7A, P2RX3, P2RX7, P2RY2, PABPC4L, PADI6, PAIP2B, PAK4, PAPOLA, PAPSS1, PARP1, PARP12, PARP14, PAX2, PCSK6, PCSK9, PDCD7, PDCL, PDE1C, PDE2A, PDE3B, PDE4B, PDE4D, PDGFA, PDLIM2, PDZRN4, PEG3, PELI3, PEMT, PEX11G, PEX5, PFAS, PFDN1, PGA5, PGAM5, PGF, PHACTR3, PHC1, PHLDA2, PHTF2, PID1, PIF1, PIGQ, PIK3C2G, PIK3R6, PIP4K2B, PIPOX, PITPNM3, PIWIL1, PKP1, PLAC9, PLCB2, PLCB3, PLCH1, PLCL2, PLEKHA5, PLEKHB1, PLEKHG3, PLEKHG6, PLPP2, PLPP4, PLS3, PLXDC1, PLXNA1, PLXNA4, PLXNB1, PNCK, PNLDC1, PNMA2, PNMT, PNPLA4, POC1A, PODXL2, POFUT3, POGK, POLR2J, POM121, PORCN, POTEC, POU2F1, POU5F2, PPARA, PPARGC1A, PPCDC, PPDPFL, PPIA, PPIF, PPL, PPM1B, PPM1H, PPP1R12A, PPP1R14D, PPP1R18, PPP1R3A, PPP1R3G, PPP2R1A, PPP2R1B, PPP2R5C, PPP4R2, PRAG1, PRAM1, PRAME, PRDM1, PRDM11, PRDM5, PREP, PREX2, PRF1, PRG4, PRIMA1, PRKAR1A, PRKCH, PRKCZ, PRKG2, PRKX, PRLHR, PRMT2IP, PROM2, PROSER2, PRPF31, PRPF40B, PRR12, PRR23E, PRSS27, PRSS57, PSG2, PSMA6, PSMC1, PSTPIP1, PTCH1, PTDSS2, PTGR3, PTK2, PTPA, PTPN23, PTPRJ, PTPRO, PUS1, PYY, QRFP, QRICH2, RAB11FIP4, RAB17, RAB26, RAB31, RAB36, RAB40C, RABAC1, RALB, RAMP1, RANBP3L, RANBP9, RASA2, RASA3, RASA4B, RASGEF1A, RASGRP2, RASSF5, RBFOX1, RBFOX3, RBM19, RBM45, RBMX, RCC2, RDH14, RELN, RELT, RENBP, REPIN1, RETREG1, RFC1, RFC4, RFFL, RFTN1, RFX4, RGS11, RGS12, RGS9, RHEB, RHO, RHOD, RIN2, RIN3, RIPK4, RLBP1, RNASE2, RNASE3, RNASE9, RNASET2, RNF122, RNF126, RNF14, RNF17, RNF180, RNF26, RNF31, RNH1, ROBO3, RORA, RP1, RP1L1, RPL13, RPL19, RPL26L1, RPL38, RPLP1, RPS6KA2, RPS6KC1, RPS6KL1, RPTOR, RPUSD1, RREB1, RUFY1, RUFY4, RXRA, RYR3, S100Z, SACS, SALL2, SALL3, SAMD12, SAPCD2, SARDH, SART1, SASH1, SBK2, SCARA5, SCARB1, SCGB1A1, SCML1, SCML4, SCN10A, SCN3B, SCNN1G, SCUBE1, SDC3, SDHAF1, SDK2, SDR42E1, SEC14L3, SECISBP2, SECTM1, SELENON, SEMA3B, SEMA3F, SEMA4C, SENP8, SEPTIN9, SERHL2, SERPIND1, SERPINE3, SEZ6L, SEZ6L2, SFRP4, SGCE, SH3BGRL, SH3KBP1, SHANK3, SHISA2, SHISA6, SHISA7, SHISAL1, SHOX2, SHPRH, SHROOM2, SIAH2, SIAH3, SIGLEC1, SIGLEC15, SIK1, SIM1, SIX5, SKA1, SLC11A1, SLC12A3, SLC12A4, SLC13A2, SLC14A2, SLC16A7, SLC22A1, SLC22A17, SLC22A23, SLC24A3, SLC25A10, SLC25A29, SLC25A47, SLC26A11, SLC27A2, SLC29A3, SLC29A4, SLC30A5, SLC34A1, SLC34A2, SLC35D4, SLC36A4, SLC37A1, SLC38A3, SLC39A11, SLC39A14, SLC39A5, SLC47A2, SLC4A1, SLC4A2, SLC6A2, SLC6A20, SLC6A3, SLC6A4, SLC6A6, SLC6A9, SLC7A6, SLC8A3, SLC9A9, SLCO4C1, SLIT2, SLITRK2, SLURP2, SMAD2, SMARCA4, SMARCD3, SMIM10L2B, SMIM18, SMTN, SNN, SNTG1, SNX33, SOCS1, SOCS2, SOHLH1, SORBS1, SORCS2, SOX1, SOX11, SOX8, SP4, SPACA3, SPACA7, SPAG9, SPANXN4, SPATA12, SPDYE16, SPDYE5, SPDYE6, SPHK1, SPI1, SPIDR, SPINK4, SPINT2, SPMIP1, SPOCD1, SPRY2, SPSB3, SPSB4, SRF, SRP68, SRPK3, SRPX2, SRRM4, SS18L2, SSBP3, SSH1, SSMEM1, SSTR5, STAT2, STEAP4, STIL, STIMATE-MUSTN1, STK3, STOML1, STPG4, STS, STX8, STXBP6, SUN1, SV2C, SYBU, SYNDIG1, SYNE3, SYT7, SZRD1, TAB1, TACC1, TACC3, TAF1B, TAFA5, TAX1BP1, TAX1BP3, TBC1D24, TBC1D26, TBC1D28, TBCD, TBK1, TBL1Y, TBX3, TCF7, TCOF1, TDRP, TEAD4, TECPR1, TEDC1, TEKT4, TEKT5, TENM4, TENT5B, TESC, TEX19, TEX22, TEX26, TEX264, TEX29, TFAP4, TFDP1, THBS1, THBS2, THNSL2, TIGAR, TIMCC, TIMM22, TIPRL, TLE2, TLE3, TM4SF4, TMED3, TMEM106B, TMEM108, TMEM125, TMEM132A, TMEM132B, TMEM132E, TMEM145, TMEM184C, TMEM191C, TMEM214, TMEM250, TMEM252, TMEM270, TMEM273, TMEM275, TMEM38B, TMEM43, TMEM52, TMEM72, TMEM86B, TMEM87B, TMEM94, TMIE, TMOD1, TMOD3, TMPRSS4, TMPRSS6, TMT1A, TMTC1, TMX3, TNFAIP2, TNFRSF25, TNIP1, TNS3, TOGARAM2, TOP2A, TP73, TPSD1, TPSG1, TPTE2, TRABD, TRABD2A, TRAF1, TRAF3, TRAF3IP2, TRAF5, TREX1, TRIB1, TRIM40, TRIM9, TRIO, TRMT61A, TRPM2, TSC1, TSC22D3, TSEN2, TSPAN14, TSPAN4, TSPAN9, TTLL2, TUBA3C, TUBGCP4, TULP1, TUNAR, TUSC2, TXNL4A, TXNL4B, UBE2D4, UBE2E1, UBE3A, UBE3B, UBR5, UBTF, UCN3, UCP3, UGGT2, UNC13C, UNC13D, UNC5A, UNCX, UPK3B, UPP2, UPRT, UQCR10, URI1, USH1C, USH2A, USP31, USP43, USP6NL, USPL1, VAV2, VAV3, VGLL4, VIPR2, VOPP1, VPS28, VPS45, VSIG1, VWC2, VXN, WEE2, WHRN, WNK2, WNT11, WNT2B, WNT3, WNT3A, WNT5A, WNT7A, WSCD1, WSCD2, XAGE1B, XYLT1, YEATS4, YKT6, ZBED1, ZBTB46, ZBTB7C, ZC3H3, ZC4H2, ZDHHC2, ZFPL1, ZFTA, ZMAT4, ZMIZ1, ZMYM3, ZMYM5, ZMYND11, ZNF185, ZNF354A, ZNF423, ZNF474, ZNF622, ZNF678, ZNF682, ZNF703, ZNF704, ZNF735, ZNF777, ZNF839, ZNF862, ZNRD2, ZP3, ZXDC

Column: 41467_2023_37604_MOESM4_ESM.xlsx-Table_1_Potential_off-targets-Gene_Name
Caption: theoretical off-target sites genome-wide, of which 1399 had an adenine in the target window (**Supplementary Data 1**)  Supplementary Data 1
Genes (1419): A4GALT, A4GNT, ABAT, ABCA3, ABCA7, ABCB5, ABCB9, ABHD12B, ABL1, ABO, ABTB1, ACAD10, ACCSL, ACOX3, ACSF2, ACSF3, ACTB, ACTN1, ACTN2, ACTN4, ACTR3B, ACTR3C, ACTRT2, ACTRT3, ADA, ADAM11, ADAM22, ADAM28, ADAM29, ADAM8, ADAMTS15, ADAMTS3, ADAMTSL2, ADAR, ADARB2, ADCK1, ADCY5, ADCY8, ADCYAP1R1, ADGRA2, ADGRB1, ADGRG5, ADGRL1, ADRB2, AFF2, AGBL5, AGO3, AGPAT4, AGRN, AGTPBP1, AHCYL2, AHNAK2, AJUBA, AKAP11, AKT1, AKTIP, ALG10, ALK, ALKBH5, ALPI, ALS2CL, ALX4, AMFR, AMOT, AMOTL2, AMZ1, ANAPC15, ANHX, ANK1, ANK3, ANKMY1, ANKRD13D, ANKRD29, ANKRD9, ANO1, ANO3, ANO6, ANO7, ANO9, ANOS1, ANTXR1, ANXA11, AOC1, AP1M1, AP3D1, APBB3, APEH, APLP2, APRT, AQP1, AQP3, ARF5, ARHGAP23, ARHGEF10L, ARHGEF17, ARHGEF6, ARID3B, ARL2, ARMC2, ARRB1, ARRDC4, ARSB, ARVCF, ASAP1, ASAP2, ASB10, ASB2, ASB7, ASCL2, ASIC2, ASMTL, ASNSD1, ASPG, ATAD2B, ATG101, ATG13, ATOSB, ATP11A, ATP2B3, ATP5MC3, ATP5MF, ATXN3, AUTS2, B3GNT2, BAG5, BANF1, BARHL1, BBS1, BCHE, BCL11B, BCL2L2, BDKRB2, BEGAIN, BEST2, BHLHE23, BMAL2, BMPER, BNC1, BPHL, BRCC3, BRD1, BRF1, BRF2, BRINP1, BRSK2, BTLA, BTN2A1, BUD13, C11orf24, C13orf42, C14orf180, C16orf82, C1QA, C1QTNF1, C1QTNF12, C1orf167, C1orf198, C3, C3orf18, C5orf46, C5orf47, C8orf33, CA5A, CABP4, CACNA1D, CACNA1H, CACNA2D2, CACNG4, CACTIN, CAD, CALML5, CALN1, CAMK2B, CAMKK1, CAMTA1, CANT1, CAPN13, CARMIL2, CARNS1, CASKIN1, CASP14, CASZ1, CBFA2T3, CBLL2, CCDC12, CCDC149, CCDC154, CCDC166, CCDC177, CCDC60, CCDC71, CCDC74A, CCDC90B, CCL17, CCN4, CCN5, CCNK, CCNQ, CCT6B, CD164L2, CD180, CD5, CD86, CD9, CDC16, CDC34, CDC42BPG, CDC50B, CDC7, CDCP1, CDH15, CDH16, CDH23, CDH5, CDH8, CDIPT, CDK3, CDKN1A, CDKN3, CDRT15L2, CEBPE, CEBPG, CELF5, CEMP1, CENPF, CENPX, CEP57, CERS1, CERS4, CES1, CETN3, CFAP263, CFAP410, CGNL1, CGREF1, CHCHD6, CHD4, CHD6, CHGA, CHKA, CHLSN, CHMP6, CHRDL1, CHRM4, CHRNA4, CHRNB3, CHST1, CHST15, CHSY1, CHSY3, CIB1, CIB2, CIBAR1, CIMIP1, CLCN2, CLDN18, CLDN34, CLEC16A, CLEC17A, CLNK, CLPTM1L, CMIP, CMTM3, CNEP1R1, CNKSR2, CNOT12, CNOT2, CNOT3, CNTN1, CNTN5, CNTNAP2, COL11A2, COL16A1, COL21A1, COL22A1, COL23A1, COL26A1, COL27A1, COMMD4, COMMD5, COMMD9, COX6A1, CPA2, CPM, CPNE6, CPNE9, CPZ, CRACDL, CRB2, CRHR2, CRMP1, CROCC2, CRTC1, CS, CSF3R, CSGALNACT1, CSMD3, CSNK2A3, CSPG4, CTDP1, CTSC, CTSZ, CTU1, CUL1, CXCL12, CXCR3, CXXC5, CYB561D2, CYB5R3, CYBRD1, CYFIP1, CYLC1, CYP11B2, CYP19A1, CYP26B1, CYP27B1, CYSLTR1, D2HGDH, DAAM1, DAB2IP, DACT1, DAPK2, DBNDD1, DCAF4L2, DCDC1, DCHS2, DCLK2, DCSTAMP, DDO, DDX19A, DDX20, DDX3X, DDX42, DDX54, DEAF1, DECR2, DEFB1, DENND4B, DES, DGAT2L6, DGCR8, DGKA, DHCR7, DHRS2, DHX37, DIP2B, DKK3, DLK1, DLST, DMRTC2, DNAAF11, DNAH17, DNASE1L1, DNASE1L2, DND1, DNMT3A, DOCK2, DOCK3, DOK5, DPEP1, DPF3, DRC2, DRG2, DSCAML1, DSN1, DTX2, DUSP10, DUSP23, DUSP8, DVL1, DYNC1H1, E2F6, E2F8, EDARADD, EFNA3, EHF, EHMT2, EIF1, EIF3C, EIPR1, ELAC2, ELANE, ELAVL3, ELN, EMC1, EMILIN2, EML1, ENG, ENGASE, ENPP6, ENTPD2, EPAS1, EPHA8, EPHB1, EPHB6, EPM2A, EPS15L1, EPS8L3, ERCC1, ERH, ERICH1, ESM1, ESRRB, ESRRG, ETHE1, ETNPPL, ETV1, ETV3L, EVA1B, EVI2A, EVI5L, EXOC7, EYA1, EZH2, F2, FAAP100, FADS6, FAM135B, FAM161A, FAM167A, FAM168A, FAM170B, FAM174C, FAM180A, FAM20C, FAM219B, FAM32A, FAM43B, FAM47C, FAM9A, FAM9B, FANCD2OS, FARP1, FARSB, FASN, FAT3, FAXC, FBLN7, FBXL22, FBXO31, FBXO40, FCHO1, FEZ2, FEZF1, FFAR4, FGF12, FGF18, FGF4, FGF6, FGFRL1, FIGNL2, FKBP10, FKBP6, FKBP8, FLNA, FLNC, FLT3LG, FLT4, FMN2, FMO3, FREY1, FRMD3, FRMD4A, FRMPD4, FSCB, FSHR, FUT5, FXN, GAB4, GABRA2, GAD2, GAK, GAL3ST2, GALNT18, GALNT9, GAS2L3, GCNT2, GCOM1, GCSH, GDF11, GDPD5, GEMIN2, GFM1, GFRA2, GIMAP4, GLI2, GLRX3, GNA12, GNAI1, GNAI2, GNAZ, GOLGA3, GOLGA6L9, GOLGA8B, GOSR2, GP1BA, GPAA1, GPC5, GPER1, GPIHBP1, GPN2, GPR132, GPR143, GPR146, GPR160, GPR37, GPRC5B, GRAMD4, GRB7, GREP1, GRIFIN, GRIK4, GRIN1, GRIN2C, GRIP2, GRPEL2, GSE1, GSTA3, GTF2E2, GTF2IRD1, GTF3C6, GUCY2D, GYG2, H4C13, H6PD, HAPLN1, HAPLN4, HAUS7, HBB, HBD, HBE1, HDAC11, HDAC7, HEXA, HGFAC, HHIPL2, HLA-DPA1, HLCS, HMBOX1, HMX1, HNF1A, HNF1B, HOMER2, HOXA11, HOXB8, HOXC6, HOXC8, HS1BP3, HS6ST1, HSD11B2, HSP90AA1, HSPB1, HSPB3, HTATIP2, HTR6, HUWE1, ICMT, ID4, IDH2, IDS, IFIT1B, IFNG, IFRD2, IGDCC3, IGFALS, IGFBP1, IGFN1, IGSF21, IGSF22, IGSF3, IGSF9B, IL10RA, IL16, IL17C, IL17D, IL17RE, IL2RB, IMMP2L, INCENP, INSC, INSYN1, INTS4, IPO4, IQSEC1, IQSEC2, IQSEC3, IRX6, ISLR, ITGA9, ITGB4, ITPK1, ITPR1, JAG2, JDP2, JUP, KANK1, KCNA1, KCNB1, KCND2, KCNE4, KCNF1, KCNH2, KCNJ12, KCNJ18, KCNJ8, KCNK9, KCNQ2, KCNT1, KCTD10, KCTD11, KCTD4, KCTD5, KDM4A, KDM4B, KDM6B, KIAA0319L, KICS2, KIF1A, KIF26A, KIF5C, KIF7, KIFBP, KITLG, KLC1, KLF12, KLF15, KLF18, KLF2, KLF9, KLHDC4, KLHL29, KLHL32, KNDC1, KNSTRN, KRABD3, KRABD5, KRIT1, KRT25, KRT35, KRT4, KSR1, KY, KYAT1, LAMTOR3, LANCL3, LATS2, LCP1, LCTL, LDHD, LDLRAD1, LDLRAD3, LDLRAD4, LETM2, LGALS4, LGALS9, LHFPL6, LIMCH1, LIMK1, LINGO1, LMO3, LMOD3, LOC102724197, LRATD2, LRCOL1, LRIG3, LRP5, LRRC15, LRRC3B, LRRC49, LRRC74A, LRRK1, LTB4R2, LY6D, LY6L, LYL1, LYRM1, LZTS1, MAB21L3, MAB21L4, MAD1L1, MAF, MAGEA4, MAGEC1, MAGEC2, MAGED4, MAGEE2, MAN2B2, MAN2C1, MANF, MAP1LC3B, MAP2K5, MAP3K11, MAP3K7, MAPK8IP1, MARK2, MARVELD3, MAZ, MC1R, MCFD2, MCRS1, MDFIC, MDH1, MEAK7, MED15, MED16, MESP1, MET, METTL3, MFAP2, MFSD2A, MGAT4B, MGAT5B, MGLL, MGMT, MICAL2, MICALL2, MINDY3, MIOX, MKNK2, MLC1, MMP13, MMP17, MNT, MOB2, MOCS1, MOGAT3, MON1B, MPC1, MPPE1, MROH2B, MROH5, MRPL15, MSH2, MSL2, MSN, MSR1, MSRA, MSRB1, MSRB2, MSRB3, MTFP1, MTM1, MTSS2, MTX2, MTX3, MUC15, MUC2, MUCL3, MVD, MYBBP1A, MYBPC1, MYEOV, MYH10, MYH6, MYL10, MYLK2, MYLK3, MYO18A, MYO18B, MYO1B, MYO3B, MYO5A, MYO7A, MYOG, MYOZ3, MYRF, MYT1, N4BP1, NACAD, NALF2, NAMPT, NANOS1, NAPRT, NAV2, NBEA, NBEAL2, NCAPG2, NCF1, NCKAP5L, NCOR1, NCOR2, NDRG4, NECTIN1, NEK6, NELL2, NEU4, NEURL4, NFASC, NHERF2, NHLH1, NIPA1, NKAIN3, NKX1-1, NKX2-2, NKX6-2, NLGN3, NLGN4X, NLGN4Y, NLRC5, NLRX1, NMNAT3, NMUR2, NNMT, NOG, NOL11, NOS1, NOX5, NPBWR1, NPFFR1, NPIPA5, NPIPA7, NPLOC4, NPSR1, NPTX1, NPVF, NR2C1, NRIP2, NRXN2, NSD2, NSMCE3, NSMF, NT5C3B, NTF3, NTNG2, NUAK1, NUBPL, NUDT16, NUP210, NXPE3, OBI1, OCA2, OGFOD2, OLFM3, OMP, OPCML, OPN1LW, OR10AC1, OR10J5, OR1F1, OR4D1, OR4E1, OR5H15, OR9I1, OSBPL3, OSR1, OSTF1, OTUB1, OTUD6A, OTUD7A, P2RX3, P2RX7, P2RY2, PABPC4L, PADI6, PAIP2B, PAK4, PAPOLA, PAPSS1, PARP1, PARP12, PARP14, PAX2, PCSK6, PCSK9, PDCD7, PDCL, PDE1C, PDE2A, PDE3B, PDE4B, PDE4D, PDGFA, PDLIM2, PDZRN4, PEG3, PELI3, PEMT, PEX11G, PEX5, PFAS, PFDN1, PGA5, PGAM5, PGF, PHACTR3, PHC1, PHLDA2, PHTF2, PID1, PIF1, PIGQ, PIK3C2G, PIK3R6, PIP4K2B, PIPOX, PITPNM3, PIWIL1, PKP1, PLAC9, PLCB2, PLCB3, PLCH1, PLCL2, PLEKHA5, PLEKHB1, PLEKHG3, PLEKHG6, PLPP2, PLPP4, PLS3, PLXDC1, PLXNA1, PLXNA4, PLXNB1, PNCK, PNLDC1, PNMA2, PNMT, PNPLA4, POC1A, PODXL2, POFUT3, POGK, POLR2J, POM121, PORCN, POTEC, POU2F1, POU5F2, PPARA, PPARGC1A, PPCDC, PPDPFL, PPIA, PPIF, PPL, PPM1B, PPM1H, PPP1R12A, PPP1R14D, PPP1R18, PPP1R3A, PPP1R3G, PPP2R1A, PPP2R1B, PPP2R5C, PPP4R2, PRAG1, PRAM1, PRAME, PRDM1, PRDM11, PRDM5, PREP, PREX2, PRF1, PRG4, PRIMA1, PRKAR1A, PRKCH, PRKCZ, PRKG2, PRKX, PRLHR, PRMT2IP, PROM2, PROSER2, PRPF31, PRPF40B, PRR12, PRR23E, PRSS27, PRSS57, PSG2, PSMA6, PSMC1, PSTPIP1, PTCH1, PTDSS2, PTGR3, PTK2, PTPA, PTPN23, PTPRJ, PTPRO, PUS1, PYY, QRFP, QRICH2, RAB11FIP4, RAB17, RAB26, RAB31, RAB36, RAB40C, RABAC1, RALB, RAMP1, RANBP3L, RANBP9, RASA2, RASA3, RASA4B, RASGEF1A, RASGRP2, RASSF5, RBFOX1, RBFOX3, RBM19, RBM45, RBMX, RCC2, RDH14, RELN, RELT, RENBP, REPIN1, RETREG1, RFC1, RFC4, RFFL, RFLNA, RFTN1, RFX4, RGS11, RGS12, RGS9, RHEB, RHO, RHOD, RIN2, RIN3, RIPK4, RLBP1, RNASE2, RNASE3, RNASE9, RNASET2, RNF122, RNF126, RNF14, RNF17, RNF180, RNF26, RNF31, RNH1, ROBO3, RORA, RP1, RP1L1, RPL13, RPL19, RPL26L1, RPL38, RPLP1, RPS6KA2, RPS6KC1, RPS6KL1, RPTOR, RPUSD1, RREB1, RUFY1, RUFY4, RXRA, RYR3, S100Z, SACS, SALL2, SALL3, SAMD12, SAPCD2, SARDH, SART1, SASH1, SBK2, SCARA5, SCARB1, SCGB1A1, SCML1, SCML4, SCN10A, SCN3B, SCNN1G, SCUBE1, SDC3, SDHAF1, SDK2, SDR42E1, SEC14L3, SECISBP2, SECTM1, SELENON, SEMA3B, SEMA3F, SEMA4C, SENP8, SEPTIN9, SERHL2, SERPIND1, SERPINE3, SEZ6L, SEZ6L2, SFRP4, SGCE, SH3BGRL, SH3KBP1, SHANK3, SHISA2, SHISA6, SHISA7, SHISAL1, SHOX2, SHPRH, SHROOM2, SIAH2, SIAH3, SIGLEC1, SIGLEC15, SIK1, SIM1, SIX5, SKA1, SLC11A1, SLC12A3, SLC12A4, SLC13A2, SLC14A2, SLC16A7, SLC22A1, SLC22A17, SLC22A23, SLC24A3, SLC25A10, SLC25A29, SLC25A47, SLC26A11, SLC27A2, SLC29A3, SLC29A4, SLC30A5, SLC34A1, SLC34A2, SLC35D4, SLC36A4, SLC37A1, SLC38A3, SLC39A11, SLC39A14, SLC39A5, SLC47A2, SLC4A1, SLC4A2, SLC6A2, SLC6A20, SLC6A3, SLC6A4, SLC6A6, SLC6A9, SLC7A6, SLC8A3, SLC9A9, SLCO4C1, SLIT2, SLITRK2, SLURP2, SMAD2, SMARCA4, SMARCD3, SMIM10L2B, SMIM18, SMTN, SNN, SNTG1, SNX33, SOCS1, SOCS2, SOHLH1, SORBS1, SORCS2, SOX1, SOX11, SOX8, SP4, SPACA3, SPACA7, SPAG9, SPANXN4, SPATA12, SPDYE16, SPDYE5, SPDYE6, SPHK1, SPI1, SPIDR, SPINK4, SPINT2, SPMIP1, SPOCD1, SPRY2, SPSB3, SPSB4, SRF, SRP68, SRPK3, SRPX2, SRRM4, SS18L2, SSBP3, SSH1, SSMEM1, SSTR5, STAT2, STEAP4, STIL, STIMATE-MUSTN1, STK3, STOML1, STPG4, STS, STX8, STXBP6, SUN1, SUPT20HL1, SUPT20HL2, SV2C, SYBU, SYNDIG1, SYNE3, SYT7, SZRD1, TAB1, TACC1, TACC3, TAF1B, TAFA5, TAX1BP1, TAX1BP3, TBC1D24, TBC1D26, TBC1D28, TBCD, TBK1, TBL1Y, TBX3, TCF7, TCOF1, TDRP, TEAD4, TECPR1, TEDC1, TEKT4, TEKT5, TENM4, TENT5B, TESC, TEX19, TEX22, TEX26, TEX264, TEX29, TFAP4, TFDP1, THBS1, THBS2, THNSL2, TIGAR, TIMCC, TIMM22, TIPRL, TLE2, TLE3, TM4SF4, TMED3, TMEM106B, TMEM108, TMEM125, TMEM132A, TMEM132B, TMEM132E, TMEM145, TMEM184C, TMEM191C, TMEM214, TMEM250, TMEM252, TMEM270, TMEM273, TMEM275, TMEM38B, TMEM43, TMEM52, TMEM72, TMEM86B, TMEM87B, TMEM94, TMIE, TMOD1, TMOD3, TMPRSS4, TMPRSS6, TMT1A, TMTC1, TMX3, TNFAIP2, TNFRSF25, TNIP1, TNS3, TOGARAM2, TOP2A, TP73, TPSD1, TPSG1, TPTE2, TRABD, TRABD2A, TRAF1, TRAF3, TRAF3IP2, TRAF5, TREX1, TRIB1, TRIM40, TRIM9, TRIO, TRMT61A, TRPM2, TSC1, TSC22D3, TSEN2, TSPAN14, TSPAN4, TSPAN9, TTLL2, TUBA3C, TUBGCP4, TULP1, TUNAR, TUSC2, TXNL4A, TXNL4B, UBE2D4, UBE2E1, UBE3A, UBE3B, UBR5, UBTF, UCN3, UCP3, UGGT2, UNC13C, UNC13D, UNC5A, UNCX, UPK3B, UPP2, UPRT, UQCR10, URI1, USH1C, USH2A, USP31, USP43, USP6NL, USPL1, VAV2, VAV3, VGLL4, VIPR2, VOPP1, VPS28, VPS45, VSIG1, VWC2, VXN, WEE2, WHRN, WNK2, WNT11, WNT2B, WNT3, WNT3A, WNT5A, WNT7A, WSCD1, WSCD2, XAGE1B, XYLT1, YEATS4, YKT6, ZBED1, ZBTB46, ZBTB7C, ZC3H3, ZC4H2, ZDHHC2, ZFPL1, ZFTA, ZMAT4, ZMIZ1, ZMYM3, ZMYM5, ZMYND11, ZNF185, ZNF354A, ZNF423, ZNF474, ZNF622, ZNF678, ZNF682, ZNF703, ZNF704, ZNF722, ZNF735, ZNF777, ZNF839, ZNF862, ZNRD2, ZP3, ZXDC
